Source: Rummagene, which extracts columns of genes from supplementary tables. Genes are given as human symbols even where the study used another organism, and not in the table's order.

Genes (96): ABAT ACAT1 ACSS2 ADA ADK ADSL ADSS2 AHCYL1 AK1 AK4 ALAD ALDH1B1 ALDOA AMDHD2 APRT ASL ASS1 ATIC BCAT2 BPNT1 CDA CEPT1 CMPK1 COASY CTPS2 DGKA DHFR DTYMK DUT ENO1 FLAD1 G6PD GALE GALK1 GAPDH GART GCLC GFPT2 GLA GLB1 GLO1 GLS GMDS GMPS GNPDA1 GOT1 GPI GPT2 GSS GUK1 HAGH HK1 HPRT1 IDH2 IDI1 IMPA1 IMPDH1 LPIN3 MMUT MPI MTHFD1 NAGS NMNAT1 NT5C3B OAT PANK2 PDXK PFKM PGD PGK1 PGM2 PGP PHGDH PISD PKM PMM2 PNP PPAT PPCDC PPCS PRPS1 PSPH QPRT RBKS RPIA SHMT2 TK1 TKT TPI1 TYMS UAP1 UCK2 UGDH UGP2 UMPS XYLB
Column: pone.0117131.s002.xlsx-UniprotGsCPCsKMs_csv-Gene_Name
Caption: CPC, Kinetic and Gibss free energies are supplied as supplemental material in S1 and **S2**  CPC, KM and ΔG° values.KM values were retrieved from BRENDA and ΔG° from Henry et al.[23].(XLSX)  Click here for additional data file

Paper: PMC4306493
